Paper: PMC3415234
Gene lists read by software from the paper's tables and supplementary files (Rummagene). Names were converted to human gene symbols, whatever the organism studied; row order is not kept.

Column: v1.xml-Table_2-Marker
Genes (6): GDF15, ICAM1, MIA, S100B, SPP1, TIMP1
